Paper: PMC12043806
Gene lists read by software from the paper's tables and supplementary files (Rummagene). Names were converted to human gene symbols, whatever the organism studied; row order is not kept.

Column: 41598_2025_99669_MOESM1_ESM.xlsx-Sheet2-Unnamed_2
Genes (122): NCSTN ADORA1 AURKB CCNB2 PGA5 EGFR BUB1 APH1A TUBB2B TNF HDAC1 PDE5A ADORA3 TUBB1 CXCR2 MCL1 ITK PSENEN TUBB8 MMP8 TACR2 SCARB1 ROCK1 HSP90AB1 PRKCH GCK NR1I2 KDR NTRK1 PGC BMP1 PSMB9 TUBB4A PRKCD CAPN1 PIK3CD ALK GHRHR PTPA TRAP1 PRKCA PPP2CA CAPNS1 CYP3A4 MAP3K14 IGF1R JAK2 ROCK2 CCNB3 FLT3 MMP9 PSMB8 ABCC10 CDK4 CAPN2 CTSB GHSR PDE2A MAP2K1 MERTK KLK3 ABCB1 HSP90AA1 CCNB1 MET ADAM17 AURKA TUBB4B TUBB JAK1 CRHR1 FYN ERBB2 PYGL PTPN1 MMP1 MAPK14 IMPDH2 PSEN2 TUBB3 MMP2 CDK1 ADAM10 AR CCNE2 PSEN1 PIK3CB IMPDH1 CCNA2 EDNRA MAPK8 CNR1 CFD PDE10A CCKAR ITGAL PPIA CBX7 CTSE CDK2 PRKCQ ABCB11 ADORA2A ADORA2B TUBB2A ROS1 HDAC6 FKBP1A TMIGD3 SYK PIK3CG OPRD1 PDK1 TUBB6 APH1B SIRT2 EDNRB EPHB4 CCNE1 PDE4B PFKFB3 STAT3

Column: 41598_2025_99669_MOESM2_ESM.xlsx-Sheet2-Unnamed_2
Genes (116): CCKAR OPRD1 APH1B PIK3CG PSEN2 MAP2K1 BUB1 FGFR1 ALOX5 PDE11A EDNRB EDNRA PIK3CA PRKCQ MMP2 CHRM2 GHRHR EGFR KDR PTPA PDE10A F10 IGF1R TUBB4A ALK CTSE CCR5 PSENEN SIRT2 PFKFB3 PGC MET HSP90AB1 CCNA2 BACE1 ADORA3 SLC33A1 AURKB BCL2 KLK3 ABCC10 PGA5 ADORA1 HSP90AA1 APH1A PRUNE1 FNTA TUBB3 NOD2 P2RX3 TACR1 JAK3 IKBKE NTRK1 CHEK1 PTK2 CYP3A4 CAPN1 PRKCH EPHB4 NMT1 PAK4 EIF4A1 MAPK14 TUBB2A MERTK CASR PIK3CD CNR2 CNR1 LCK AURKC TUBB NCSTN FNTB CCR1 TUBB6 BACE2 CDK1 PRKDC CAPN2 PRKCE ABCB1 ROS1 SYK INSR PSEN1 PRKCG TUBB4B ADORA2A PDE2A PIK3CB AURKA PDE5A SLC29A1 PRKCB TUBB2B CDK2 MAPK1 WEE1 LTB4R CDK4 MMP9 PTPN1 JAK2 F2 MAP3K14 TACR2 TUBB1 TUBB8 MAPK8 JAK1 ATP6AP1 FCER2 PPP2CA CACNA1B

Column: 41598_2025_99669_MOESM3_ESM.xlsx-Sheet2-Unnamed_2
Genes (1319): ZNF626 VIM NR1H4 TICAM1 ZNF473 S100B SLCO3A1 FOXM1 ITGA4 FAP DLK1 SHC1 NCOA3 HNMT FABP5 GSTT1 SERPINH1 HNF1A CYP2A6 HS3ST5 EREG CYP21A2 PDE4A FTCD CCL2 PTCH1 HSD11B1 SRC IKZF4 CCR6 PPARG TFAM ADAM17 SESN3 FABP2 CARD16 NCAPG GCLC HBG1 LTB WWTR1 DDOST OSMR MAFG TMPRSS2 RAB31 GZMB FBXW10 EGFR MMP14 SHBG PLAU USP5 DPYD CSN1S1 CPS1 PLA1A PTP4A1 CPT1C CYP2B6 ZNF608 CCL27 NBAS ADAMTS12 FOSB REST MAT2A DMBT1 CIDEC DEPTOR DHFR HLA-DQA2 UGT1A3 TNFSF10 HGF SIGLEC6 LHX2 POLGARF TNFSF14 ENTPD1 MMP1 NUMB CAMKK2 IL22RA2 ACADM CLEC4G CSK ALKBH5 ERN2 F2R MRTO4 ANPEP GAS6 SLC10A2 TERT NR1I2 FOXO6 SLC13A1 PIK3CD NFKB1 HLA-DRB4 GNMT RINT1 KIT ENO1 FUNDC1 MET MIF MLKL SERPINA1 HSP90AA1 FANCI CXCL16 GSK3B IL33 CD14 AGER ADORA2A SULT1A3 SEMA3C MYC ZFP91 DYSF RAF1 SMAD4 ATG3 RELA PYCARD CYP2S1 GFAP ASS1 CCKAR THBD GRP ADAMTS13 HMGCR HSF1 GYS2 ADA PTPN1 MAT1A IL1B SLC2A13 FASN NAMPT COMT UBFD1 BCL2L11 CYP2F1 IFNAR1 FECH PSD3 NUDT15 ITGB1 HDAC9 CYP2C8 TCF7L2 SLPI NR0B1 FOXA1 FOXO3 NR1H3 METTL14 CPOX DUSP19 FABP12 NOTCH1 PPM1K SCTR SLC8A2 GNB2 EPHX2 BAAT SHISA2 ABCC5 FIBP BRD4 KRT8 GGT1 STAT4 RARG WNT1 PSTPIP2 CX3CL1 ALPP PLA2G6 KLK3 AVP UROD TSBP1 BAX SMAD3 LGALS3 ADRB3 IL15 FPR2 FHL2 TNFRSF1A KIR3DL3 KLF2 TLL1 CCR5 KRT18 GLI1 MMP13 WDR26 BMP7 NOS3 INS MTR DNMT1 RHOA CCL4 IRS4 GCLM ITLN1 CAMK2D SLC26A1 RARRES2 LGR5 SKIC2 EXOC6 RFC4 PARP1 PTGS2 CDH5 IKBKG BCL2L15 S100A8 CTF1 SMPD1 RAD51B NOTCH4 MBL2 TRADD OSM H4C16 GSDMD SELP FBXW7 TGIF1 NPR2 RBP4 CYP11A1 PRND IRF3 MCL1 ANXA2 FMOD TNNI3 PLIN1 MERTK LEP KIR2DL3 PLIN2 AFP DPP9 PSMD10 CHRM3 IL1A ARHGAP24 ABCG5 RGN MICA HMOX1 SPHK1 CXCR3 LAMA2 ALG10B MFAP4 SLC51B MAP1LC3A TSEN2 HAMP BACE1 RBP2 VARS1 CDKN1A DOK5 TNF ABCC1 VWF RND1 CCL5 PIGR PDGFRB AADAC STAT2 LY96 CCR9 CCR4 CFLAR MPRIP BCAP31 DDR2 AQP9 ADIPOR1 HSD17B13 SEMA5A CSF2 RPL39L BCL2L2 CNR1 TIAM1 ATM KLB UGT1A6 ALB SLCO1B1 APOB CNOT3 ETNK2 PARK7 PTGER2 CD274 SHANK1 ESM1 ATP8B1 HFE HLA-DRB1 WNT5A IFNA1 ID3 CD44 SIRT3 CIDEB MAP2K7 KYAT1 CD59 ATIC ALAD SLC25A3 USP29 TGFB1 STUB1 CAMTA1 ARG1 BCL6B ELAVL1 APLNR TALDO1 CDK6 GSTA1 IL3 TANC1 PSAT1 CARD10 PCSK9 UGT2B7 SLC6A2 PTX3 PNP TMPO NEDD8 APC RB1CC1 SLCO1B3 KRT7 TRPM2 JAG1 SYP KEAP1 STING1 GPX1 IL21 CCK CYP3A7 SIRT2 TPMT LRP2 CHTF8 IGFBP3 IL2 IRGM CES1 UBC FAS HLA-DQA1 GOT2 PRKN ELOVL7 CSF3 TOP1 IL6 NR2F1 IL18BP TSPAN4 IL38 MTF1 CES2 BRCA1 BHMT2 ABCB1 IFNG POLD1 CELF1 PDGFB LATS2 RPS6KB1 CXCL9 CASP5 AREG CPB2 CGAS CXCL6 AKR1A1 PRKCA COX5A S100A9 THY1 NFE2L2 GABPB1 CALCA CAV1 SLC22A4 CXCL5 CD36 TAGLN PANX1 CX3CR1 IL22RA1 MAPK3 CARM1 BCHE CCL3 FGFR4 ELANE CSAD SOD2 SOX9 IL1RAPL2 TRIM33 FIP1L1 MAF CCNE1 CD4 PTEN PLIN5 S100A10 BTC CXCR2 ATR NEBL UGT1A1 ADAR PTOV1 F2 GJA1 F9 GYS1 CYP17A1 NOTCH2 MECP2 IL32 SMURF1 NR0B2 BTG3 TMX1 IL2RG ADIPOQ DPP8 FASLG F5 CYP1A2 NR1I3 FGF9 COLEC10 TSLP NOX1 RACK1 BBC3 DES FOS MT-CO2 NR1H2 G6PD SERPING1 SLC19A1 AHR ATG7 PTPRD BATF ROBO1 CRIP1 ITGB2 HSPB1 APOE HCAR1 PTPRO SUCNR1 CXCL10 CXCL1 SP1 NAT2 AGTR1 RASGRP1 ERO1A FNDC5 THPO GSS TAP1 IL23A STAT3 LRRK2 HLA-DQB2 TPD52-MRPS28 KLF6 HSPB2 CAST NES SCARB1 CHKA ARSH CHRM2 NUP62 MTOR SRD5A1 MBOAT7 IFNB1 APOA5 PRRX1 ABCB11 SERPINC1 FOXA2 NSMF C3orf38 ADH1C CEBPA PRKCZ PDGFC ROS1 CXCL8 YAP1 SMAD6 CPT1A CTHRC1 TMED7 GOLM1 DPP4 TFF1 CYP2C9 MAPK1 HSPA5 PARD3B BACH1 ENG SIGIRR CXCL2 ACVR2B HJV SLC1A5 RETN GPT CEACAM1 GRPR TLR3 PIK3C3 ESR2 SYN2 IGF2 ZFP36L1 FBLN1 CCDC89 CD200R1 VPS52 ITGA5 HBEGF MMP2 EZH2 KLF10 ZNF212 MMP9 GIPC1 GABRB2 SLC30A10 CXCL12 MYD88 EFCAB10 POLG PGM1 TGFB2 CSF1 SNAI1 CHGA ZNF408 TGFB3 ESRRB TNFRSF1B DERPC EGF PDK4 DNAL1 CTSB TXNDC2 UGT1A9 BCAM JAK1 IKZF1 BMAL1 HLA-A ALDH2 PTPN22 TUSC1 HMGB1 TIMP4 SELENOP CHUK GPBAR1 ICAM1 P2RX7 GCKR PMM2 JUN RUNX1 IL11 CREB3L2 RIPK1 FGF4 BCL10 AOX1 HABP2 F10 GDI1 S100A11 ALDH3A1 PCNA CCDC88A STK24 KLRK1 UGT2B4 ANXA5 SEPSECS GTF3A MMP8 TF CCDC14 HDAC6 MAPK9 TUG1 SAP30BP ACHE LOC107986012 EGR1 MDM2 SLC25A11 CTU1 DHX29 SLIT2 IRF1 TMEM9 EPO CD34 IFI35 RNASE3 TLR2 MAPK8 LRP6 APOC3 PDCD1 MTREX DUSP6 CCL11 SCD RPS27A FUT8 ICMT HRG LRBA MTARC1 HSPA1A PRMT6 SLC29A1 HPGD IL10 PSORS1C2 TREM2 IL24 RAC1 THRA TIRAP SCARB2 RIPOR2 CUL1 NPY4R H3C14 ATP2C1 ALOX5 SYTL2 TM6SF2 ASAH2 AASS CD79A IL7 LIPA FOXO1 AK2 TIMP3 P4HB LY6G5B FGF14 TAP2 BTRC CREBZF CSPG4 PLVAP GLUL JUNB DDR1 CHI3L1 SLC22A5 CST3 H6PD CXCR4 KITLG ATF4 HNF1B EDNRA NRP1 C19orf81 ACE CDKN1B VAPA WNT3A AZGP1 CYP2C19 IL27 IRS2 ECE1 ABCG8 USP4 SPINK1 RB1 GPT2 RBMS3 ABCB4 CA3 VEGFA CFTR GABRA2 S1PR3 HAVCR1 CCKBR TFR2 IRAK3 MAPK14 LACTB EDN1 IL33R CD47 SEMA7A KCNN4 RAG2 ABCC4 IL18 CCND1 SAA1 SNX18 PFDN4 DDIT3 TNFRSF6B EHHADH GOT1 ACSL5 ADAM8 CAT BIRC2 VDR STAT5B SERPINA12 BCOR IL1R1 CDH11 OGDH NCR3 FGL2 PNKP ERBB2 CCR2 PROM1 DNMT3A SOCS3 XBP1 CYCS CP CDKN3 KCTD9 FKBP5 IL17A GFER ECH1 NCOR2 TTR IL10RA ABCC2 CCR1 CANT1 CASP7 GNL1 HLA-DRB5 HIF1A CDK2 LBP RDX AKR7A3 ACOD1 C5 GNL2 TFRC KIR3DL1 FAH EPHB4 DLL1 CDKN2B C4A CDAN1 NEDD4L RHOD NLRP3 PTPA TNFRSF12A MRPS27 IFNL4 HMBS MMP7 BSG HMBOX1 HSP90B1 CERS6 RLN3 SOAT1 CTLA4 F11 LMX1A SOD3 ZEB1 MED25 NAF1 CHRM4 MSBP1 ETFA CYP1A1 CDK1 GLO1 SAMM50 OXA1L IL37 BCL2 TRAF2 GABPA SLC17A5 TGFA PPIG GSTM1 APOM NT5E RNF20 LIN28B RIPK3 IFNL3 MICB FARP1 IL17F TNFAIP3 ALDH1A1 EXOSC6 HCLS1 TYRO3 SMAD7 DDIT4 CYP20A1 CSNK1G3 CCL25 TREM1 ARHGEF12 APOH RPS15 TBCCD1 IL6ST UVRAG FGF7 FGF2 ZNF175 STAT1 GDF15 PON1 UCP1 MPO CAAP1 PPARA ACACA HP TRA2B CEP44 MAOB ATP7B LIPE ALK DPF2 SREBF1 SMARCA4 NRBF2 CD163 TXN2 JAK2 SERPINE1 CDKN2A NPY FBRS IRF6 PSMB9 P2RX1 YBX1 TSPAN12 CCL17 ERCC1 NOS2 LGALS9 ITGA1 TPD52 KHK CYP2D6 LCN2 AKT2 PIP4K2C NMI TLR4 RSF1 DPEP1 CD40LG NFKBIA MANF ZNF3 TAS1R2 SPARC KRT19 KCNN3 CYP2E1 TFPT H2BC21 GPX4 SLC47A1 UBE2B SELENOW PRL PIK3CG IRAK1 CALR PIK3CB NOX4 GPNMB ODC1 F8 PDE5A KAT8 SYT3 NGF SMN1 NOD1 GNRH1 ACSF3 ANLN ADAM9 EPHA3 BID TIMP2 CNR2 ATG4B CASP1 MKI67 CASP8 PUF60 F3 ELK1 GC VDAC1 MAP3K7 FAT1 CPNE8 ITPA GUSB CCL20 CAMK2A ALPL GLS2 IL6R RNF31 WDFY3 CYP7A1 SIRT6 IGF1 AHSG SLC22A2 GPX3 TNIP3 CD40 LIPC HPX HSPE1 FZD5 CXCL14 ELOVL6 BAD HLA-C MAP3K5 KDR TPO PHB2 BCL2L1 SULT6B1 HOXA13 CCN2 CYP3A4 LPL PHLDA3 MT2A USF2 TAFAZZIN BAMBI BTK GREM1 NKX2-3 SELL GLUD1 ICOS MT-ND6 SPTBN2 P2RY14 TSKU AHCY ENPP2 GLI2 HLA-B DNAJC15 EIF2AK2 ERBB4 ASGR1 SYT1 PROS1 FCRL6 LGALS1 TXNRD1 CASP6 PGRMC1 TRIM21 HCAR2 MALT1 NR5A2 CFL1 ATF3 GSTP1 TAB2 STAT5A SEMA6D GDF11 ABCB7 COL18A1 TP53 RELN ACADVL PECAM1 POLR1H ILK IL19 PIAS1 ADAM28 TGM2 ADM5 IL4R ERN1 SQSTM1 HLA-G TIMP1 NR1D1 HBP1 PSMC1 PSMB8 CUX2 PON3 APEH KLF11 MB PTGS1 CYP1B1 IL22 DDC NCR1 MTTP XPO1 CRIP2 NOD2 HAVCR2 FFAR4 MTHFR POR FGF21 OR5K4 CCDC85A KNG1 RNF113B ACTA1 CKAP2 GPER1 VCAM1 BRAF PSME3 LTBR UGT1A4 TBXAS1 CHEK2 SESN2 REG3A MLX CCL24 IGF1R NR3C1 KLF3 MTAP GGH IFI27 TACR2 PPARGC1A IL4 SLC25A13 IL5 APCS SLC7A11 BCL2L12 MYO3A GPAM TNFSF12 GSR DCLK1 PLAT SIGLEC7 ADH6 FST ADPRH SYT14 IL31 LEPR GATA4 CASP3 MEN1 ABCC3 TGFBR1 SLC51A NCR3LG1 APEX1 AURKA IL15RA G6PC1 NR2F2 BMP6 FGF19 SOD1 CDK4 POMC DHCR7 HDAC3 TGFBR2 SPP1 MAT2B HSP90AB1 ALDOA ESR1 ALDH9A1 PDCD5 CYP27A1 CYP3A5 PRDX4 RDH5 CD5L CEBPB ABCG2 WTAP COL1A1 CCNDBP1 PRDX2 IL2RB EBI3 CTNNB1 SLC10A1 METTL3 KCNIP4 OR5H2 LIN28A INSR MAP1LC3B ANXA6 GRHPR HSPA4 TSPO PIK3R4 IRS1 TNFSF13B CD33 DLAT HNF4A APOA1 AKT1 ANP32A ACE2 CRP BST2 HBB IL12A FGL1 FPGS NCOR1 ADAM12 PAH ITGAL JUND TREML1 SLC35C1 SMAD2 NQO1 MX1 BECN1 PIK3C2A PLG LDLR SYVN1 ALDOB ASPH TXNIP ABCB6 TLR6 PHB1 SCT SORD GADD45A PDGFRA EIF2S1 FN1 ASGR2 DPYS CHST13 TLR1 PANK2 HLA-DQB1 JKAMP CASP4 PINK1 STAR RPS6KA3 XDH ATP8A2 SLC25A10 SLC30A1 MAPKAP1 FABP1 CIDEA AGBL4 TNFRSF9 PNPLA3 PEMT PNKD TMBIM4 ASTN2 BCL3 SDHB HRH2 VDAC3 MAOA IL2RA SLU7 DBH DICER1 SI FCGRT ZNF331 DNM1L BHMT SELE IL25 SIRT1 GDF6 UQCRC2 SDC1 RXRA SYNM JAG2 PER2 GCG NPC1L1 TNFRSF10B MLXIP IL26 RARA TCF3 SPHK2 HPSE GHR CASP9 RPS6KA1 STAT6 MSMP GBP5 FBLN2 NR4A1 TGFBR3 MCTP2 RNF24 BIRC3 PAX7 PC DPAGT1 PRKAB1 ADH1B CD1D CHST3 S1PR2 KCNK10 NDUFS1 NAT1 GPC3 ST6GAL1 EPHB2

Column: 41598_2025_99669_MOESM5_ESM.xlsx-Sheet1-TableS5_The_edgebetweenness_of_the_screened_docetaxel-specific_targets_in_PPI_network
Genes (23): MAPK1 MET PIK3CG MMP9 KLK3 HSP90AB1 MMP2 CDK1 BCL2 PIK3CD MAPK8 IGF1R EGFR KDR CNR1 JAK2 CCR5 CDK2 JAK1 MAPK14 CDK4 HSP90AA1 INSR
